Paper: PMC12002609
Gene lists read by software from the paper's tables and supplementary files (Rummagene). Names were converted to human gene symbols, whatever the organism studied; row order is not kept.

Column: mmc1.pdf-2-Name
Genes (19): KLF11, SMPD1, HNF4A, ACER1, ASAH1, FOXA1, HMG20A, MAFG, SGMS1, PKNOX1, SGPL1, MEIS2, ASAH2, PPARG, SPHK1, SPHK2, FEZF1, GALC, CERK

Column: mmc1.pdf-3-ETV4
Genes (14): CREM, ZBTB40, MTA1, PHF20, CBFA2T2, PRDM1, CBFA2T3, MXD3, RLF, EHMT2, IKZF2, MYC, GATAD2B, TFAP4
